Source: Rummagene, which extracts columns of genes from supplementary tables. Genes are given as human symbols even where the study used another organism, and not in the table's order.

Genes (11): AK1, AK2, AK4, AK5, AK6, AK7, AK8, AK9, PAF1, TBXT, XYLT2
Column: ao4c06294_si_001.pdf-2-Unnamed_8

Genes (12): ASS1, AUH, AVP, CAD, CBS, CTH, DBH, DDC, EREG, FAH, PSMD1, TBXT
Column: ao4c06294_si_001.pdf-3-ARG

Genes (21): ACSL6, ARV1, CPTP, CYP39A1, CYP46A1, DHFR, ETFDH, GHITM, GLUD1, MDH2, NDUFS3, NUP155, PINK1, PLA1A, PLA2R1, PLB1, PSAP, SEC23A, SEC24A, SLCO1B1, STS
Column: ao4c06294_si_001.pdf-7-gene

Genes (22): ACOT12, ARSH, ATP5F1C, CYP4F3, DGKA, ENTPD1, GPX2, HMGCR, IMPDH2, INPP4B, LARS2, MCEE, MED6, MED7, NDUFS1, PAICS, RAN, RARS1, SDHD, SGPL1, TYMP, VDR
Column: ao4c06294_si_001.pdf-8-Unnamed_0

Genes (22): ACBD4, CDK8, COA6, COX5B, CSNK2A1, CTH, DDX21, DHCR24, GSTM4, HSD17B4, HSD3B2, MARS2, NNT, ORMDL1, PCK1, PHYH, PLPP3, PPARA, PPARD, SAMD8, SELENOI, SGMS2
Column: ao4c06294_si_001.pdf-9-Unnamed_0

Genes (22): AMPD3, ANGPTL4, B4GALNT1, CIDEC, CLOCK, COX6A1, COX7A1, EHHADH, ELOVL6, ENTPD5, GDA, GOT1, INPPL1, MTMR6, NCOA3, NOX4, NPAS2, PNPLA7, SLC25A13, STARD4, TYMS, VAPB
Column: ao4c06294_si_001.pdf-10-Unnamed_0

Genes (22): ALOX12, ATP5PD, CTPS1, CUBN, DGAT1, DHCR7, DLST, DNAJC15, GPD1L, GSS, HACD2, HADHB, HILPDA, MED4, MTHFD1, MTHFR, NUDT19, PCCB, PIK3R2, POMC, SLCO1A2, SMS
Column: ao4c06294_si_001.pdf-11-Unnamed_0

Genes (22): ASPH, ATP5F1A, CERS6, CHPT1, COX7A2, CPNE3, DGKH, ECHS1, ESYT2, FITM2, MBOAT2, ME3, NDUFA9, NDUFS2, NFYC, NT5M, SCD5, SMPD1, TECRL, UQCRFS1, VAPA, ZNF706
Column: ao4c06294_si_001.pdf-12-Unnamed_0

Genes (22): ACACB, ACOX3, AGPAT3, AGPAT5, ALDH3B1, ALOXE3, BID, CBS, COX7B, HPRT1, HSD17B8, LBR, NCOA2, NDUFA12, NDUFB6, NDUFS4, NUP205, PNPLA2, QDPR, RRM2B, SLC27A3, UBE2I
Column: ao4c06294_si_001.pdf-13-Unnamed_0

Genes (22): ABCC1, CERS2, COX10, COXFA4, DNMT3B, FABP3, FARSB, GLYCTK, LCLAT1, MMAA, NDUFS6, PFAS, PLA2G1B, PLAAT1, PLEKHA1, PLK4, PRXL2B, SLC25A17, SPHK1, SUMF1, TGS1, UQCR10
Column: ao4c06294_si_001.pdf-14-Unnamed_0

Genes (22): AACS, ACACA, ACAT2, ACOT11, ADK, ATP5F1B, CERS5, DONSON, EPHX2, FAHD1, LHB, LTA4H, MED11, MED29, MTMR8, NDUFA2, PC, PLA2G15, PTPN13, SDHA, SLC25A6, UQCR11
Column: ao4c06294_si_001.pdf-15-Unnamed_0

Genes (22): ACLY, AK1, ATP5PF, COX6A2, CSNK2A2, CYP51A1, DLD, EPRS1, GLRX2, HLCS, IARS1, KPNB1, LIPE, LYPLA1, MDH1, ME1, MED30, MORC2, OAT, RXRB, STARD7, WARS1
Column: ao4c06294_si_001.pdf-16-Unnamed_0

Genes (22): ABHD3, ACOT2, ALDH1L1, ATP5ME, CBR1, CYCS, DHRS7B, FDPS, GFUS, GGT1, HEXB, MTHFD2, NDUFAB1, P4HA2, PDHA1, PI4K2B, PITPNB, PLA2G4A, PLA2G4C, SEC24D, SUMF2, UPP1
Column: ao4c06294_si_001.pdf-17-Unnamed_0

Genes (22): ACADVL, ACSF2, ARF1, ATP5F1E, ATP5PO, CPNE7, DGAT2, DNPH1, DPEP1, G0S2, LOXL2, ME2, NT5E, OSBPL3, OXCT1, PIK3C2A, PISD, PLA2G2C, STAR, SYNJ2, TRIB3, UQCRB
Column: ao4c06294_si_001.pdf-18-Unnamed_0

Genes (22): ACAD10, ACSL3, AGPAT2, AHCYL2, AHRR, AK8, ARG2, ASS1, ATP5MC3, BCAT1, CCNB1, CDC45, CERS1, FDFT1, FOLH1, GGPS1, IMMP2L, NDUFB8, NME1, NUP88, PTDSS1, SDHC
Column: ao4c06294_si_001.pdf-19-Unnamed_0

Genes (21): ACSL1, AK4, AKR1C4, ATP5MF, CABYR, CDK1, CYC1, HACD1, ITPA, MTMR14, NDUFA6, NDUFB1, NDUFB3, NDUFB4, PLIN2, PMVK, PNP, SCAP, SLC44A3, UCK2, UQCRQ
Column: ao4c06294_si_001.pdf-20-Unnamed_0

Genes (22): AIFM2, CENPF, COX5A, DECR1, DTYMK, ENTPD6, FADS1, GART, GLA, GLB1, MGLL, NDUFA1, NDUFAF1, NUDT15, ORMDL2, PADI3, PTGS2, RRM2, SMARCD3, SRD5A3, TNFRSF21, UGT8
Column: ao4c06294_si_001.pdf-21-Unnamed_0

Genes (14): ABCB4, AGPAT4, AKR1D1, CHCHD2, COX6C, FABP5, HNMT, HSD11B2, IDH2, NDUFB2, NDUFB9, POLA1, SQLE, TIPE3
Column: ao4c06294_si_001.pdf-22-Unnamed_0

Paper: PMC11500162
